Gene lists read by software from the paper's tables and supplementary files (Rummagene). Names were converted to human gene symbols, whatever the organism studied; row order is not kept.

Genes (7): ALK, BRAF, MET, EGFR, KRAS, CD274, ROS1
Column: jpm-15-00213.nxml-Table_1-Gene

Paper: PMC12112941
